Paper: PMC4617961 (part 2 of 2)
Source: Rummagene, which extracts columns of genes from supplementary tables. Genes are given as human symbols even where the study used another organism, and not in the table's order.

Column: supp_gr.190314.115_Supplemental_Tables.xlsx-Table_S7-Unnamed_5
Caption: Supplemental Material
Genes (215): RTF2, BACE2, SLK, ROR1, RIMS2, SEMA4C, DCLK2, RPS18, FCRL1, CD302, QTMAN, CLCN3, ASB11, NAA10, BSN, NRXN3, BTRC, PKP4, SRGAP1, SLC15A2, ANKS1B, CYRIB, CFD, PRCC, CCP110, ULK4, IFT88, MAST4, C10orf90, RFC5, ATP13A1, GANC, MOSMO, RASAL3, ADGRL3, RGS13, GALNT2, ABI1, KCNAB1, ANGPTL6, BMP6, MAGI3, KNL1, PMEPA1, CCDC85A, LMAN2L, EFCAB6, UQCRQ, ACOT12, RBPMS, MYO1C, PITPNB, SLC25A18, DMXL1, PCDHGC5, AGFG1, ANKHD1, ADAMTS6, ARHGEF1, HNRNPLL, GLCCI1, PSPC1, RANBP3, CPEB3, CEP135, MROH1, TCFL5, SYNPR, TSHB, KCNAB2, PRPSAP2, TJP3, RTN4RL1, PDGFRA, FER1L5, DHX29, FILIP1L, EFCAB14, RAP1GDS1, CMTM2, GGCT, NUP58, FAM149A, ATP10D, CASTOR1, SH2D3A, CASP3, RUFY2, PHEX, CARMIL1, FARP1, GLRA1, BAD, PCGF6, SLAIN2, USP20, ZFYVE27, CTTN, RAB3GAP1, USP13, ALCAM, SLF1, CCZ1, TBC1D2, KIF1B, PRPSAP1, SHBG, GCN1, NPC2, PDS5A, OTP, UBXN7, APOOL, CSKMT, MAML2, C4orf33, ADA2, ZFP36L2, UBTF, ARL8B, PRXL2A, YARS2, CFAP61, OPA3, CFAP119, CELF5, SSUH2, P3H2, GHRL, PRKN, PIP5K1C, NUP153, RHOA, GTPBP2, CORO1B, LCT, NOAZFP, TXNDC5, GPN3, PPFIBP2, IMP4, IGF2BP2, FAM135B, MEMO1, FKBP11, BTBD18, OPN1SW, CALR3, PTPN12, SLC35E2B, COL8A1, CCNB1, SDK1, GNB4, FAAP24, ARSD, LYN, CHLSN, SLC2A13, ASIP, ATG14, SDCBP, TTC28, TTLL5, CALCR, CASK, ZNF169, PIGS, PLEC, VIRMA, EDEM3, RAPH1, ARHGEF26, ZNF556, STK3, DOCK3, RASGRF1, TEKTL1, ANKRD17, CKAP5, KIAA1328, CDC37L1, GPR39, SF3A1, MXI1, PLCE1, BAZ2B, ASXL2, MYOCD, CARF, ERG, PRUNE1, CHCHD6, PPFIA1, RPL24, RASSF8, ITGBL1, DMGDH, ERCC1, SPAG17, GNAI2, CNTNAP2, TKTL1, ODC1, RNF220, TG, GORASP1, LRRC9, ADGRG3, FLT1, SMN1, SYNJ1, ELL, R3HDM1, AGL

Column: supp_gr.190314.115_Supplemental_Tables.xlsx-Table_S7-Unnamed_6
Caption: Supplemental Material
Genes (213): TATDN2, HP1BP3, CEP89, ABI2, CALU, REDIC1, NSMAF, SMARCA1, UBE2K, DIAPH1, MICAL3, OCIAD2, RNGTT, CECR2, FSTL5, CATSPERB, LITAF, RAD51, DNM1L, TTC28, LYPD1, GABBR2, CD302, GNB1, GOLGA3, BTBD3, SNX8, PAK5, TNFAIP8, CD79A, CORIN, TTLL11, CTNNA3, PHKG2, VASP, RAD9A, ATP9B, SPAST, UBE4B, CYB5R2, KCNIP4, CAPN3, CHD5, ASCC3, C1orf87, FILIP1L, CABCOCO1, LY75, ZNF34, PPP1R13L, ASAP1, FAT2, HDGF, LDLRAD4, PITPNA, B3GALT4, TP53, GOLGA4, ZDHHC5, FER1L5, SPMIP2, ZNF423, STK24, LRRC20, CLDN16, PALLD, ZFPM2, APBB3, NIBAN1, TET1, DDX5, ICA1, SLA, ADAMTS7, IFT43, OSBPL8, RNF150, FCRL4, ZNF554, TRPS1, IP6K2, R3HDM1, DDX4, ATP13A3, ODC1, GDE1, GPER1, CCZ1, SLC1A6, FBXL6, APEX1, PHTF2, TSPAN5, SATL1, FAM117A, LRBA, ELANE, FAM216A, CAPS, TBC1D10A, CEP120, MTHFD1L, TANC2, FRMD3, TMEM131, CAPN9, GLG1, BST1, RUNX3, AP3B1, ZFR2, MTMR2, RSPH10B, JAK1, ROR2, LRPAP1, CRLF3, FOLH1, TRIP10, PACRG, PEX5L, TIGD7, SEH1L, DAG1, THADA, MCM6, PIP5K1C, GTF2E2, SARNP, TAS1R2, ITCH, MTREX, ARHGAP44, ESRP1, ZBTB8A, AASDH, NDUFA8, PPM1L, TOR1B, LTBP2, UQCRC2, AHCYL2, UBXN4, PIR, CD180, PREX2, IL1RAP, NEK1, YTHDC2, CENPH, PTPRH, F2, ADCYAP1R1, COL17A1, GPA33, FADD, VMA22, SYTL3, ZNF3, BDP1, WDR41, MOB1A, MOB3C, KCTD2, RPRD1A, PPIL1, ITPR1, SLC26A8, MACROD1, RSPH9, RSPO2, UNC5D, NETO2, HBS1L, NPTXR, RCL1, UNC79, PAN3, PARP4, COP1, WSB2, TRPM1, EPS15L1, CDH1, HPF1, ATRNL1, ADAM32, CMTM1, SCGN, PTPDC1, CYB561, PPP2CA, COL22A1, SRD5A2, PPWD1, CACTIN, SHARPIN, APBB1IP, TBPL2, LBHD1, PPP2R2B, CBLB, IL17RB, SEC11A, ACOT12, UPF2, SEC14L2, FAM161A, ZNF438, DRC2, SLC38A3, KIAA0825, ULK4

Column: supp_gr.190314.115_Supplemental_Tables.xlsx-Table_S8-Unnamed_4
Caption: Supplemental Material
Genes (196): HTRA4, SLCO4A1, SAE1, SLITRK5, LAMA5, SRD5A1, MCIDAS, ZBTB46, DNAH2, C9orf85, KDM6B, CPED1, APOL6, CHRD, CPT2, MYT1, ADGRG1, FAT3, SPON1, ABCC11, RYR1, COL12A1, SRSF2, CSNK1D, SETD3, MICAL3, NAV3, DAAM2, FAAP100, HERC1, KLK8, RAB44, PCDHGC5, MON1A, SLC25A13, TMEM229A, PHF2, GNAI2, OXGR1, DACT3, ZC3H4, NOX5, SLC7A14, SLC9A3, EDC3, PRSS35, FREM1, ABCA1, HS1BP3, AQP1, CHRNA9, NSD3, PLCL1, SYCE1, DTNA, DCLK2, BMPR2, CDHR4, DNAH17, PLCB2, TMEM94, MOCOS, BMPER, SKIDA1, DRC5, UBA7, INTS3, PSMA8, STARD10, ARFGEF3, PRPH, JMJD6, ASB15, TROAP, SLITRK1, SNX22, PON1, DVL3, ZNF451, TMEM266, ENPP7, ATP1B2, NWD2, RWDD2A, ING3, GPAT4, UNC5D, NTRK2, ST6GALNAC1, ITGB8, COL15A1, TPRG1, ZMYND10, CADPS2, DMWD, MDN1, COL9A3, MPP4, CFTR, ASNS, NAALADL2, ALS2, TUSC3, RHBDF2, COL4A2, C6orf132, DISP2, DNAH11, SLC8A2, DKK4, SRRM5, COL1A2, PLEKHG4B, CASKIN2, CDH18, AKAP6, COL17A1, KIDINS220, LRAT, SCAMP2, FBXO10, UBE2O, ANLN, HYDIN, HAMP, CHD3, LPCAT1, CACNG6, PTPRZ1, NHSL1, DZANK1, PITRM1, GMEB2, CBX4, TNK1, RAB20, CTTNBP2, OGFR, TRIML1, HHIPL1, SORBS2, ATRAID, SLC1A5, DSG3, KIAA1328, MFSD6, ELP5, KCNG1, SLC16A9, SLC13A1, ACVR1C, XKR5, VSIG10L, PSMD2, GHRHR, PTPRD, DUOX2, KCTD12, MKRN3, UTP20, RPAP1, RFTN2, EIF4G1, ANGPT2, CLK3, MAB21L2, CTDP1, TNFSF10, IRS2, SKIC2, C1S, ARMC3, HSPA4L, ASXL3, MYH9, AQP4, BCO1, DGKG, GPR85, CDC5L, COL28A1, ZNF804B, VSTM2B, CHRNA6, LPP, RPS6KA2, DST, GGA3, LARP1, INSYN1, TLR3, KCNQ5, ULK3, LINGO2, GLCCI1, FARP1

Column: supp_gr.190314.115_Supplemental_Tables.xlsx-Table_S9-Unnamed_3
Caption: Supplemental Material
Genes (754): COL22A1, FCHSD1, CDK7, PRDM6, SLC45A4, NRM, COL4A2, MON2, WRAP53, PML, GAD2, NR3C1, DHX29, GLS2, RGS3, ARMC9, TCFL5, ABCB5, TSKS, LAMA5, BEND4, GLCCI1, SYTL3, DAAM2, ELMO1, PRPF40B, KCNN4, KCNQ5, ABL2, ADCYAP1R1, PLEKHO2, RBMS1, RDH13, NETO2, DGAT2, CASP3, ADA2, TNFAIP8, PFKFB3, ASB15, TRAPPC13, CD180, TBPL2, CDC5L, CCDC50, BRD7, BABAM2, C2orf72, SHOC1, PTPDC1, ZNF423, KNL1, LDAH, EPC2, MTMR2, MAL2, ENPP1, MLLT10, APBB3, HIVEP1, TRUB1, PRMT9, PARD3, TRAPPC9, C5, TSLIG3C, TAP2, AGPAT4, LAMA3, ZFYVE27, INTS14, EIF4H, STAM, DSTN, CCDC40, NOS3, PCDHGC5, CLDN16, CDC50A, VWDE, ASAP1, FNDC3B, POP4, PPFIBP2, SEMA4D, WNK2, FAAP24, CDK12, ERCC1, KCNAB3, LPCAT2, ZNF235, ADGRB3, SYK, XRN2, NAPSA, PHLDA1, SNRNP70, SMN1, TRIB1, ACVR1C, ZNF384, CTNNAL1, TMEM247, PIK3CA, NCKAP5L, PRDM2, NPHS2, TAF4B, KCNH3, LMO7, NDFIP2, TTK, PDS5A, TRPM4, MAGI2, MAML2, BDP1, FAM221A, SLC38A3, DTWD2, HAPSTR1, PREX2, PSIP1, TTC38, NTF4, POLR2M, ACADVL, CPED1, PLEKHA2, PODXL, GALNT10, PLEKHS1, GRM5, CACNA1C, NT5E, FAM3C, C4orf33, TXK, GTPBP2, FAM135B, CD79A, RBM27, TCF23, C3AR1, HNRNPUL1, DOCK4, SLC24A3, PRKAG2, SQOR, PPWD1, WDPCP, CTNNA3, DCT, EPB41L1, ASIC5, SH3PXD2A, WDR35, SPG11, PRIM2, ZNF451, GNPTAB, LRPAP1, AKT3, LMNB1, TAFA2, SGPL1, SPECC1L, MRPL22, IL1RAP, TSPAN3, ESYT2, HEG1, RSAD2, SRL, TNKS, GTPBP4, CREB5, CD302, CRADD, SUGCT, SLC24A2, MGAT5B, ATP9B, ARAP3, PEX1, TG, GRM1, ALK, MCRS1, C2, MYO5A, STK33, RHPN2, HTR7, MAPRE2, TENM4, ZNF521, RSU1, DCP1B, TBC1D2, EGLN2, PTPRN2, PTK2, DLG2, KIFC1, CDK17, SH3RF2, EFHD1, GRIA1, PSMB6, PTPRH, PPFIA2, NOL6, OSBPL1A, RNGTT, AGMO, GLIS3, PHTF2, AOAH, CNOT7, BCAT2, LPIN1, DSCAML1, WIPF3, PCGF6, CEP170, PDE1C, SNX5, KIAA1328, KIF1C, TTC39B, FOXP2, BIRC6, DIS3L2, MFN1, JADE1, GNE, PLEC, LZTS2, USP13, UBN1, TRMT11, SRD5A2, CSNK1G3, MUTYH, STAT1, ATG14, NGEF, RCAN2, MAGI3, MYH14, PLRG1, ACTR6, CCNB1, PCCA, CPT1C, SAMD4A, SPMIP4, TLN2, USP3, TTC29, SPEM2, GAREM1, MEMO1, TPRG1, ATP10D, ASXL2, B3GNT7, SRSF5, PALM2AKAP2, OGFOD1, CDPF1, TTLL8, CHRNB3, CDCA7L, ITPRID1, GPD2, ZFAT, DST, IFT88, ING2, IRAG1, CDAN1, GNB4, ARB2A, TRAPPC12, NBEA, FMNL2, EIF2B3, BBS9, CLNS1A, SGCZ, NAA35, UNC5D, CPOX, IL33, GANC, ERC2, ECT2, TBC1D32, TNPO1, THSD4, MRC1, GABRR3, PARP4, KLB, CORIN, AGPS, TRMU, HYKK, SCN11A, BAZ2B, SUPT3H, MAP2K5, AOPEP, NLRP2, TMC8, VPS8, ANKRD26, CECR2, ARID3B, GNAO1, NWD2, HSPA4L, GALNT2, GPX8, UTP20, VAC14, ASPSCR1, CDC37L1, WASHC5, TMTC4, RABGAP1L, DYNC1LI2, NDRG1, TRIM23, ZNF529, MCTP1, FBXW4, GUCY1A1, SLK, EXT1, CLPX, PDE9A, FBXL17, HOXA10, TSPAN10, OTUD4, CYTIP, PCSK2, CLCA4, PRDX6, ACD, MYO16, ATP8A1, CADPS2, CCDC82, ZNF584, EDC3, CYTH1, GLYATL3, EZR, BTRC, NECAP1, SCYL3, GGCT, GABRR2, PAWR, GLG1, ICA1, CFAP61, HDC, DELE1, CCDC110, MICAL2, TUBGCP6, PPIL1, RP9, PTPRC, WDR19, ATXN2, LMBR1L, NAALAD2, MET, GORAB, COL28A1, UMAD1, HMGCLL1, ADAMTS6, RSF1, CEP162, MTREX, RFC1, MYBPC1, ADGRG3, SMC1B, BMPR2, CEP135, SLA, PRKCQ, DPYSL3, TMEM38B, ASTN2, ODF2L, DMGDH, DTNB, BICRAL, ARHGAP35, PHACTR2, YIPF4, UBR2, FAM13C, WDHD1, ADCY8, ARHGEF28, NR5A2, IGF1, EIF4EBP3, LIPH, CENPK, CEACAM20, PTPRQ, SMIM14, IKZF3, ANKRD27, ABLIM1, PPP2R2B, PPME1, CMTM1, B3GALT4, DCLK2, PCSK6, BAG1, TBC1D4, CMTM2, PPP1R12C, ZFAND3, GAB2, ADK, REX1BD, MYCBP2, PCDH7, ABCC12, ADAM32, OTX1, SRA1, UPF2, RPS18, JRKL, CCDC171, GABBR2, ACBD5, C6orf132, GPBP1, HACD1, SFMBT2, FBXL7, USP15, KLRG1, GABRA6, MTAP, SESN3, TMEM45B, RNF111, MPP4, IRF2, GSTA4, OPTN, ATRNL1, PDGFC, ANKS1B, ABI1, CD109, TRIM3, SLC9C2, MRPL14, ZBTB8A, IPO11, CLASRP, ELSPBP1, ROBO1, ADARB2, LGR6, CEP89, P4HB, CTTNBP2NL, TREML2, ZNF420, ZNF579, NEURL1, CAMSAP2, SCYL2, MTSS1, ODC1, KIAA0825, MYH9, ARHGAP10, STEAP2, SLC35E2B, GORASP1, ARL2BP, CRTAC1, CASD1, NFE2L2, RPGRIP1L, DENND4C, CLK3, SPATA6L, ABHD1, HDAC9, MAST4, ZFP14, CSNK2B, DMXL1, SUSD1, MROH5, IMMP2L, CYRIB, EVC, HSD17B4, VASP, PDE4D, SLC66A2, UBE2K, VSTM2A, ENPP2, ZNF536, ARFGEF3, PTPRD, NT5DC3, TACC1, RIMS2, MBOAT2, LMBR1, ADAM22, HNRNPA2B1, INPP5D, RBPMS, CTDSPL2, ALDH16A1, TBC1D17, TRAK2, AARS1, ZMYND11, FAXDC2, GEMIN5, RAB7A, PODXL2, KATNAL2, CPT2, PSPC1, U2AF1, UGGT2, PCYT2, HYCC1, PPP1R13L, ABCC5, FOXP1, TMEM266, ZNF34, GNB1, COL17A1, SPAST, NDFIP1, CDC20B, LY6G5C, SLC17A8, COMMD8, PCNX2, GEN1, RSPH10B, DCDC2C, ZNF169, NUDT4, MINDY3, NAV3, FOLH1, LY75, UNC13C, PEF1, PEX5L, BIN1, NFATC1, FBXW2, RND3, ANKIB1, CRLF1, TFAP4, CARF, ACSL1, RCL1, PFKP, MYLK, RAD51, EPHA6, ARFIP1, GATA3, CDK6, GOLM1, RBKS, LYPD6, GNAI2, PDPN, UBP1, CHCHD6, ZC3H3, IGF2BP2, HEXA, TSPEAR, CUBN, RPRD1A, SLC26A8, CAPN3, DDX4, PDIA6, ANKRD66, FBXO9, ZNF474, ANKRD42, DUT, RANBP10, GABRB1, SHBG, CRELD2, FAM193A, OPA3, GLDN, ISY1, AANAT, VPS26A, PLXNC1, NCR3, SLAIN2, CD274, B4GALT6, FEZ2, MSS51, PDPR, HAL, CPA6, TPK1, TCF24, SLC2A3, ERLIN1, TNFRSF21, UBXN2A, PRPSAP1, PHF2, NAALADL2, ARHGEF1, AASDH, PAH, ABCB4, GPR180, RSPH9, CEP120, GDPD5, DYNC1I1, CALCR, POT1, C5AR1, SGTB, DMXL2, CSRP1, ADAM9, TP53, IFRD1, PRKG1, GABRB2, DGKB, RRBP1, MIOS, PEPD, MEGF11, CBLN4, CHUK, PRKN, BRINP1, DYNC2I1, TENT4A, LIMCH1, SCUBE2, LIN9, SFXN3, PTCH1, KHDRBS3, STK24, RAC1, CELF2, FBN1, PTPRM, ABCA1, CCZ1, ARAP2, LRRC20, C19orf47, ARL1, COX7A2, APBB1IP, ZFPM2, SLC25A18, SAMD12, RORA, LRBA, ZNF280D, RUVBL2, DIAPH1, PIH1D1, ABI2, LOXL1, CENPH, CHRD, PRKCI, PLEKHA8, DYRK1B, TEAD1, TECPR1, BBS4, PRRC2A, WDSUB1, CYB5R2, MOV10, PHKB, SATB2, FAM149A, FAM161A, FARP1, ARHGEF3, TET1, CPM, VPS13B, ZNF106, HKDC1, RBL1, MICAL3, QKI, GTF2E2, SAXO1, PEG10, A1BG, ROCK2, INSYN1, RAD21, PLCG2, RBM46, DPYD, ROR2, RPTOR, FAM91A1, LRP12, FOCAD, OSBPL8, PTPN12
